Paper: PMC8117237
Gene lists read by software from the paper's tables and supplementary files (Rummagene). Names were converted to human gene symbols, whatever the organism studied; row order is not kept.

Column: fvets-08-625189.nxml--Genes_variants_biomarkers_associated_with_climate_resilience
Caption: thereby this gene could be used as a biomarker to select thermo-tolerant cattle (114). **Table 3**  Different biomarkers for climate resilience in dairy cattleHSP70.1ATP1B2HSF-1HSPA6IL2IL6TLR2TLR4HSPA1AHSPH1HSPA8DNAJA1GH1FASNHSP60TLR3HSF5AQP5RAD50RETREG1HSP90AA1PRLRPPARGEIF2AK4SELENBP1XDHSPP1
Genes (25): AQP5, ATP1B2, DNAJA1, EIF2AK4, FASN, GH1, HSF5, HSP90AA1, HSPA1A, HSPA6, HSPA8, HSPD1, HSPH1, IL2, IL6, PPARG, PRLR, RAD50, RETREG1, SELENBP1, SPP1, TLR2, TLR3, TLR4, XDH
